Gene lists read by software from the paper's tables and supplementary files (Rummagene). Names were converted to human gene symbols, whatever the organism studied; row order is not kept.

Genes (128): ZFR RABGAP1L WNK1 SKA3 FYB1 SRPRB TANGO2 PABPC4 MAFK NUP214 TOP2B STK24 NUP153 RRP1B RAC2 EDC3 BCOR LDB1 CLIP1 RFX5 RUNX1 RANBP2 SEC24B EIF2B4 FOXK1 ARK2N UBASH3B FTSJ3 SLC29A1 MAP7D1 CUX1 CAPZB GATAD2B FLNB TPX2 PPP1R12A NFRKB ARID1A HK2 PDLIM1 ZNF318 LMF2 DPYD TAF4 NUP107 NEDD1 NACC1 TOX STAT1 ZNF219 RPRD2 HUWE1 JMJD1C STAT5B TSEN15 PRRC2B NUMA1 YTHDC2 HCFC1 SNRNP200 VEZF1 SIT1 UBAP2 RGPD3 EPC1 ARID3B HCLS1 TAF9B PDLIM2 LIN54 SAP30BP RAD54L2 ZHX3 MGA TAF6 ADRM1 ANKRD17 TOX4 DPYSL2 GATAD2A EP400 PTPRC PRKCQ TLN1 PRRC2C PLEKHA5 CDK12 CNN2 TPI1 PI16 CAD BMP2K ATXN2L BUB3 EMD KDM3B HTT MAP4 SETD1A KIAA2013 PEX19 HNRNPA1 ZC3H14 MED15 TAB1 PCBP1 WAPL NCOR1 DCPS GIT1 NFKB2 RAB37 GYS1 POGZ PUM1 OSBPL11 BPTF SON CBL UBQLN2 UBA1 CDKN2AIP EMSY TLE4 SPEN PTBP1 ZNF865 TIPRL
Column: NIHMS1816589-supplement-4.xlsx-Sheet1-Unnamed_1
Caption: and S2B, and the distributions of O-GlcNAcylated proteins based on well-localized sites are included (**Table S2**)

Genes (193): BUB3 DIDO1 HTT ADRM1 FLNB UBAP2L ARNT ZNF219 NUP107 GATAD2A PRRC2B RBM26 NCOR2 EIF2B4 PTBP1 STAT1 UBQLN2 RBM27 TNRC6C KIAA2013 NUFIP2 TOX4 EMSY TPR SON LRIF1 FYB1 MGA NACC1 UBAP2 GABPA PRKCQ SIT1 STAT5B EPS15 PDLIM2 CNOT1 RBM14 GYS1 TLE4 SAP130 FIP1L1 PABPC4 ATXN2L ZFR PCF11 FOXK1 TOP2B SEC24B DPYSL2 EPC1 MDFIC TPI1 CAD MAP7D1 DPYD ANKRD17 HK2 PTPRC ZNF865 PPP1R12A LMF2 PDLIM1 SLC29A1 CDK12 JMJD1C GATAD2B MRTFB HCLS1 DCPS NUDT8 AMBRA1 POM121C EDC3 NFKB2 TAF4 TAB2 TPX2 IRF2BP2 BCL9 BMP2K RFX5 TSEN15 RAD54L2 ATF1 MAZ MZB1 SPEN PLEKHA5 TAF9B CAPZB ALOX5AP MAFK TAB1 KDM3B HCFC1 CLSPN LDB1 PHC1 NFRKB NOL4L PCBP1 TLN1 RAB37 CLIP1 SRPRB STK24 PPP1R18 RRP1B NUP153 PRRC2C ZHX3 KNL1 NR3C1 CUX1 VIM PUM1 EMD RGPD3 DDX5 SBNO1 CDKN2AIP RERE WNK1 FAM3A RUNX1 PEX19 POGZ SUGP1 RANBP2 TAF6 SKA3 CNN2 ANKHD1 UBA1 LAG3 HNRNPA1 ABLIM1 NEDD1 GIT1 TOX WAPL TIPRL VEZF1 ZYX RABGAP1L UBASH3B PDLIM5 EP400 YTHDF1 ARK2N TACC3 ZC3H14 SEMA4D ELF1 RAC2 TNRC6A HUWE1 LPP ECT2 SETD1A ARID3B EIF4G1 ITSN2 HDAC11 YTHDC2 ZNF318 PPP6R2 NUP98 DDX17 LIN54 P4HA1 BPTF MAP4 MED15 QSER1 NUMA1 SAP30BP ARID1A VCPIP1 ATF7IP FTSJ3 SLAIN1 CBL NCOR1 TANGO2 OSBPL11 BCOR NUP214 SCYL2 PI16 RPRD2 SNRNP200
Column: NIHMS1816589-supplement-3.xlsx-Protein_distribution-Unnamed_1
Caption: were in the cytoplasm, and 74 were not enriched in either compartment (Figure 2A; **Table S1**)

Genes (30): UBASH3B ZFR CDKN2AIP CDK12 TAB1 ANKRD17 SEC24B GATAD2B ARID1A TLE4 NCOR1 HCFC1 TAF4 BCOR LIN54 POGZ SNRNP200 RGPD3 EMSY PEX19 RPRD2 VEZF1 RFX5 NUP153 MAFK EP400 BPTF NUP214 NFRKB GATAD2A
Column: NIHMS1816589-supplement-5.xlsx-Sheet1-Unnamed_1
Caption: 31 proteins tested, 17 have at least 2 glycosylation sites with significantly different ratios (**Table S3**)

Genes (100): NEDD1 TMPO LRRC8D PRKCQ ZNF106 PHC1 NDC1 EIF4B SUPT6H RPRD2 NUP214 ATXN2L SLC29A1 EPC1 GMEB2 TOX4 HCFC1 EP400 ARID1A KHSRP NCOR1 VEZF1 KDM3B ETAA1 HNRNPA1 FOXK2 RFX5 XXYLT1 NUP210 PTPRC GATAD2A CANX EIF4G3 UBAP2L AHDC1 TLE4 PHF21A ANKHD1 SMG7 SNRNP200 NFRKB POM121C PRRC2C RPLP2 PDS5A ZNF134 SAP30BP PRRC2B KIAA2013 NFYC CDK12 BMP2K ELF1 TAB1 TAF9B AGAP2 EMSY POGZ MAFK RGPD3 UBN2 SUGP1 TAF4 TPX2 GPKOW CHST14 LRIF1 LIN54 SNRPA ATF7 NUP153 RUNX1 MED15 BCOR TAF6 GATAD2B SEC24B ATF7IP CDKN2AIP TXLNA RBM25 SPEN ZNF362 ZHX3 GORASP2 CBL TBC1D15 QSER1 ZFR CD99 ATF1 ZNF219 CRKL KPNB1 MAZ RAD54L2 BPTF YTHDF3 NUFIP2 SETD1A
Column: NIHMS1816589-supplement-10.xlsx-Nuc_1-Unnamed_1
Caption: the cytoplasm, respectively, with the treatment of Thaimet G (Figure S6A; Tables S7 and **S8**)

Genes (100): CD99 CDKN2AIP CUX1 NUP153 ZFR NEDD1 RBM26 SUPT6H KNL1 TAB1 CBFB CHTF8 FOXK2 POU2F1 EP400 RPRD2 SFSWAP SEC24B MKI67 EMSY SPEN KPNB1 MED15 ACTBL2 SAP30BP UBAP2L RBM14 ATF7IP GORASP2 RFX5 ZNF219 NFYC KIAA2013 ANKHD1 ARID1B TSPYL5 GPKOW EPC1 NCOA6 BPTF POGZ TOP2B RAD54L2 PRRC2C SSR1 GATAD2A TAF9B EIF4G3 ZC3H14 TAF4 HNRNPA1 TFRC NCOR1 NUP214 RRP1B RGPD3 MAFK OPA1 ATF7 VEZF1 TOX4 RUNX1 PCBP1 CANX FIP1L1 FOXK1 UBQLN2 CBL NFRKB TAF6 SNRNP200 TBC1D15 KDM3B LIN54 TROAP RANBP2 PRKCQ NUP210 SLC29A1 PRRC2B QSER1 ARID3A PTPRC GATAD2B MGA NDC1 ZHX3 YTHDF3 BOP1 KANSL3 CHST14 HCFC1 SUGP1 LDB1 SETD1A ELF1 ARID3B LRRC8D MCM3AP POM121C
Column: NIHMS1816589-supplement-10.xlsx-Nuc_2-Unnamed_1
Caption: the cytoplasm, respectively, with the treatment of Thaimet G (Figure S6A; Tables S7 and **S8**)

Genes (93): LRP1 CANX SAP30BP SLAIN1 ELF1 EIF4G3 WNK1 IRF2BP2 SEC24B NEDD1 CBL CDKN2AIP GMEB2 PTPRC POGZ ZNF35 LIN54 CAD YTHDF3 ATRX ATXN2L LPP XXYLT1 NUCB2 EVI5 RGPD3 GATAD2A NR3C1 SIT1 TGOLN2 SLC29A1 NUFIP2 KNL1 UBQLN2 UBAP2L KPNB1 PCBP1 NASP NECTIN1 MFSD12 LDB1 MANSC1 GATAD2B PLOD3 ZYX FNBP4 HYOU1 SEC23B NRBP1 KDM3B ZHX3 PLIN3 CLINT1 PRRC2C ZSCAN12 ADRM1 HCFC1 TAF4 TAB1 NUP210 LAMP2 ZSWIM8 NPRL3 MRTFB SRPRB NUP93 NCOR1 HECTD1 CHST14 NUP153 CPD ATF7IP PRRC2B RFX5 ZFR PFAS SUPT6H ATF1 AGFG1 PFKFB4 PPP1R15A TFRC KMT2D TOX SYNJ1 SEMA4D YIPF3 TRUB1 TOX4 DSP KIAA2013 NFYC RAD54L2
Column: NIHMS1816589-supplement-10.xlsx-Cyto_1-Unnamed_1
Caption: the cytoplasm, respectively, with the treatment of Thaimet G (Figure S6A; Tables S7 and **S8**)

Genes (94): KIAA2013 KDM3B GMEB2 LIN54 ZSCAN12 ZFAND2B LPP BPTF NUP214 CDKN2AIP PRRC2C PBK CD99 ATF7IP CLNK PLIN3 KPNB1 TAB1 RAD54L2 SAP30BP TUBGCP2 NUP93 CBL POGZ TOX ADCY3 TAF4 MIA3 NUP153 QSER1 AGFG1 CFH PI16 TLE4 TXLNA GATAD2B UBN2 PDLIM1 CANX RPRD2 C10orf53 PDE3B SLC29A1 NRBP1 NCOR1 NCOA3 ANKRD17 EIF4G3 TGOLN2 ATXN2L YIPF3 CHST14 RAC2 FOXK1 NEDD1 DPYSL2 PABPC4 PTPRC BRF2 SEC23B RGPD3 MTRF1 SEMA4D MEF2D MCM6 PFAS RPLP2 ZFR LDB1 PDLIM2 GATAD2A ZNF35 SEC24B SRPRB ATF7 XXYLT1 PUM1 HCFC1 DYNC1LI1 CACUL1 CHTF8 CDYL SYNJ1 FBLN2 HYOU1 YTHDF3 KHSRP TFRC RANBP2 NASP RFX5 IRF2BP2 LAMP2 ZHX3
Column: NIHMS1816589-supplement-10.xlsx-Cyto_2-Unnamed_1
Caption: the cytoplasm, respectively, with the treatment of Thaimet G (Figure S6A; Tables S7 and **S8**)

Genes (242): PPP1R12A FBLN2 PDLIM2 KMT2C HID1 CDKN2AIP UBN2 PRKCQ GPKOW ADRM1 LMO7 RFX5 WAC PAK1IP1 YEATS2 GPATCH1 TARS2 POU2F1 PCF11 EIF4G3 RPLP0 MAFK NFYC SLC9A5 BMI1 CUX1 NCOA5 POGZ SATB1 ZNF219 HNRNPUL1 CHST14 ZC3HAV1 ZHX3 TAF4 ZFR CD7 LDB1 KLHL26 BOP1 PHIP TPR FOXP1 MKI67 SF1 NUP214 HNRNPA1 ANKHD1 YTHDF3 NUP35 POM121C TSPYL5 NUP210 TAF9 SUPT6H ESS2 USP7 EMSY ELF1 NFRKB HNRNPL ZNF362 BRWD1 NUFIP2 MYO1G SPEN AKAP8 PIGO TOP2B PTPRC DRGX LRRC8D KNL1 ARID3A ITSN2 SP2 NUP98 PTBP1 LRIF1 EEF1A1 NOL4L PUM1 ZKSCAN1 SEMA4D KDM3B SCAF8 TOX4 SAP30BP SETD1A MCM3AP ZYX WAPL ZNF512 PCBP1 FTSJ3 WTAP CDK8 ZSCAN12 TUT1 MATR3 NUP93 EFNB1 PRPF40A GMEB2 ATF7 RRP1B BPTF JMJD1C UBAP2 HLA-A NUMA1 ZNF507 VEZF1 AHDC1 RPLP2 DDX17 RSBN1L ZNF134 RAD54L2 NCOA6 NUP107 KIAA2013 VDAC2 LIN54 NOP58 HNRNPA2B1 ZNF106 TLE4 MGA AKAP17A SUGP1 TASOR2 C1orf198 NUP210L TRAF3IP3 TROAP ZNF609 TNRC6C RPRD2 TAB1 ELF2 TDRKH RAC2 CD99 QSER1 NR3C1 CANX GIGYF2 RUNX1 KANSL3 GABPA PHC1 UBAP2L CBX5 EIF4G1 EMD SON YIPF3 ARID1B PI16 FAM3A BCOR RBM25 SNRNP200 TFRC SARNP ATF1 MYADM HCLS1 SLC29A1 RGPD3 MED15 KMT2D PDS5A EPC1 SIN3A NUP153 GATAD2B PRRC2B SMG7 CBL STIM1 HCFC2 TCF20 SCML2 FIP1L1 CUTC GALNT2 PRPF3 TAF9B ANKRD17 ABI3 PHF3 TMPO RBM27 CDK12 ARID1A ZC3H14 ATXN1L TAF6 RBM26 FOXK1 OS9 XYLB HECTD1 SRPK3 ATF7IP IRF2BP2 HCFC1 TET3 PRKDC CHTF8 PTPN7 EP400 PRRC2C UBASH3B ECT2 CEP44 YTHDF1 NCOR1 RANBP2 TNRC6A CGN GORASP2 PLEKHA5 SEC24B UBQLN2 DNHD1 FNBP4 SUN2 NFAT5 PPM1G GATAD2A FOXK2 AHNAK DIDO1 NEDD1 RBM14 SLAIN1 SFSWAP SRRM2 CREB1
Column: NIHMS1816589-supplement-6.xlsx-Nuc-Unnamed_1
Caption: O-GlcNAcylated proteins were identified from the nucleus and 212 from the cytoplasm (Figure 5A; **Tables S4**)

Genes (208): SAP30BP ARID3B ADRM1 GATAD2B RPLP0 FBLN2 POU2F1 MED23 TTLL4 UBAP2 PHACTR4 ATF1 PBK EP400 CHTF8 ARNT HNRNPUL1 PHC3 SEMA4D CAD PHC1 N4BP1 GLMN MAST2 TAB1 NUP214 OR10J4 ZNF35 SLC29A1 ATXN1L TOX4 NCOA3 TNRC6C HECTD1 CHMP5 PDLIM5 LAMP2 TLE4 MAVS NDUFAF8 ZFAND2B ARHGEF7 CAND1 PPM1G EIF4G3 ELF1 PUM1 NBEAL2 GATAD2A RALGDS SEC16A GIGYF2 ATXN2L CBL ANKRD17 EMSY IRF2BP2 MEF2D TFRC NOP58 UBASH3B KDM3B SLC12A9 RFX5 PLEKHA5 TIMM23 ZSCAN12 PTPRZ1 TAF4 MLH1 HCLS1 VEZF1 SEC24B ANKHD1 CNN2 ZHX3 STIM1 CPD NRBP1 KPNB1 KCTD3 SCYL2 SEC23B ZYX PEX19 ALMS1 DNAJC9 CANX YTHDF3 IL9R TMEM263 CD99 QSER1 RAD54L2 FOXK1 PRRC2B NEDD1 RGPD3 GABPA KCMF1 HCFC1 HSP90AB1 SBNO1 PRRC2C POGZ ATG4B ERAP2 CLPTM1 CLIP1 EIF4G1 CDK12 ATF7 HYOU1 ITSN2 MEF2A LDB1 DSP SETD5 PI16 CDKN2AIP COPB1 PCBP1 NPRL3 KIAA2013 BPTF CACUL1 PFAS EFR3B AGFG1 MRTFB PPRC1 SPEN HLA-A SLAIN1 FXYD5 EIF4B GPR108 ATF7IP HGS HUWE1 NCOR1 PTPRC NFKB2 TXLNA NUDT6 SMO WNK1 PABPC4 PLIN3 RBM27 TGOLN2 RAC2 TLE3 PPP1R12A APMAP UBAP2L DIAPH1 LIN54 PCNP EEF1A1 UBQLN2 LY9 SRPRB NASP CFH SYNJ1 DPYSL2 YIPF3 KNL1 YTHDF1 ZFR RPLP2 SON TBC1D15 NUMA1 GALNT2 NUP93 NFRKB NUCB2 NECTIN1 EPRS1 FLNB TOX TRUB1 SMG7 FAM3A NUFIP2 AAK1 LPP PDLIM2 GMEB2 FIP1L1 NUP210 VCPIP1 TSPYL5 VDAC2 PODXL TNRC6A CHST14 PEX11B PDLIM1 SPAG7 NR3C1 HDHD5 AGFG2 PDSS2 TMEM192 NUP153
Column: NIHMS1816589-supplement-6.xlsx-Cyto-Unnamed_1
Caption: O-GlcNAcylated proteins were identified from the nucleus and 212 from the cytoplasm (Figure 5A; **Tables S4**)

Genes (217): RBM14 PRPF40A ATF7 GIGYF2 HECTD1 ZNF219 RBM27 NCOA5 GPKOW EEF1A1 YTHDF1 YTHDF3 PAK1IP1 RSBN1L KANSL3 ZNF512 HCLS1 PTPRC CHST14 GATAD2A NFYC POGZ ANKRD17 UBASH3B KIAA2013 WTAP SUPT6H ATF7IP TOX4 NEDD1 SUN2 TAB1 UBQLN2 CD7 CHTF8 TAF6 GORASP2 ZC3H14 TROAP ZFR TCF20 HCFC1 TDRKH USP7 PDLIM2 SLAIN1 ELF2 SETD1A SRRM2 AKAP17A PHF3 RRP1B HNRNPL MGA NUP35 TFRC NUP98 EMD VDAC2 ELF1 PI16 SMG7 TNRC6C QSER1 ATXN1L SARNP SUGP1 ABI3 ATF1 PRRC2B LIN54 AHDC1 ZNF609 FNBP4 RBM26 AHNAK FIP1L1 RAD54L2 MATR3 PTPN7 KDM3B SNRNP200 CGN RBM25 NCOR1 TPR AKAP8 PRPF3 EPC1 NFRKB NR3C1 SPEN TSPYL5 FOXK2 GALNT2 SCAF8 MAFK TAF9 BRWD1 NUP214 PLEKHA5 BOP1 NUP210 MCM3AP PRRC2C HNRNPA1 UBAP2L POU2F1 VEZF1 DDX17 PHC1 NUFIP2 WAPL SAP30BP PPP1R12A ESS2 BPTF EIF4G1 SFSWAP TARS2 MKI67 ZYX NUP153 SATB1 NUP93 DIDO1 PCBP1 MYO1G RPRD2 CDK12 C1orf198 XYLB PCF11 PIGO STIM1 SCML2 ZNF507 PRKCQ PTBP1 RFX5 LDB1 CUTC NOP58 CANX CBX5 ECT2 ITSN2 TAF4 GATAD2B SIN3A ZKSCAN1 RAC2 LMO7 CEP44 FOXK1 RANBP2 PHIP NUMA1 TRAF3IP3 SF1 RPLP0 CDKN2AIP ANKHD1 CUX1 FTSJ3 SON PDS5A ZC3HAV1 RGPD3 TASOR2 MED15 GPATCH1 SEC24B RUNX1 FBLN2 OS9 PRKDC MYADM ZNF106 CREB1 KNL1 RPLP2 POM121C BMI1 TNRC6A SLC29A1 ZNF362 YEATS2 EMSY GMEB2 ARID3A SEMA4D BCOR FAM3A HNRNPA2B1 GABPA PUM1 TOP2B WAC IRF2BP2 TMPO PPM1G CDK8 HNRNPUL1 LRIF1 TUT1 NUP107 JMJD1C ARID1A CBL ARID1B KLHL26 HLA-A ADRM1 UBAP2 ZHX3 EP400
Column: NIHMS1816589-supplement-8.xlsx-Nuc-Unnamed_1
Caption: in the nucleus and the cytoplasm were quantified for the modified and non-modified forms (**Table S6**)

Genes (171): SEC24B SAP30BP NOP58 EPRS1 ANKHD1 GABPA GMEB2 WNK1 HLA-A NUP93 ARHGEF7 PPM1G YIPF3 TOX4 PUM1 TLE3 ERAP2 HUWE1 ANKRD17 POU2F1 VEZF1 PTPRC NBEAL2 ARNT KCMF1 PDLIM5 EIF4B PLIN3 EIF4G3 SEMA4D ATXN2L SPEN CPD ATXN1L ATF7IP AGFG1 SBNO1 GLMN HSP90AB1 TRUB1 NUP214 NR3C1 FIP1L1 SMG7 FLNB CACUL1 GATAD2B KIAA2013 HNRNPUL1 KNL1 PEX19 UBAP2L HCFC1 TXLNA CLIP1 NFKB2 RAC2 MRTFB BPTF ITSN2 SLC29A1 CHTF8 ZFAND2B SYNJ1 SPAG7 PCNP ATG4B DNAJC9 CDKN2AIP PRRC2C HYOU1 PHACTR4 MEF2D RPLP0 HDHD5 TMEM192 MAVS AAK1 NCOA3 TFRC NCOR1 NUFIP2 POGZ ZHX3 SEC23B RPLP2 CD99 VCPIP1 ALMS1 SCYL2 RAD54L2 GATAD2A AGFG2 UBAP2 TMEM263 ELF1 NRBP1 ADRM1 PABPC4 ATF1 TBC1D15 PLEKHA5 CAND1 LY9 PPP1R12A KDM3B MLH1 NEDD1 FOXK1 TAB1 ZFR NUP210 TOX CAD SEC16A DIAPH1 IRF2BP2 PI16 TNRC6C PFAS ARID3B HCLS1 EEF1A1 APMAP HGS NUP153 CLPTM1 VDAC2 GALNT2 TSPYL5 ZYX NECTIN1 HECTD1 RBM27 NUCB2 CDK12 UBASH3B PRRC2B CBL UBQLN2 EIF4G1 TAF4 PEX11B LAMP2 PDLIM2 PBK YTHDF3 NUMA1 PCBP1 NASP TGOLN2 N4BP1 DPYSL2 PDLIM1 STIM1 LDB1 GIGYF2 YTHDF1 CHMP5 COPB1 MED23 SON RGPD3 CNN2 TNRC6A SRPRB ATF7 CANX LIN54 PODXL LPP
Column: NIHMS1816589-supplement-8.xlsx-Cyto-Unnamed_1
Caption: in the nucleus and the cytoplasm were quantified for the modified and non-modified forms (**Table S6**)

Genes (224): NUP153 UBN1 MYADM GABPA ARID2 DIDO1 CDK8 NUP214 HCFC1 ARID3B PDLIM2 ELF1 RBM26 GMEB2 IRF2BP2 NCOA5 WTAP ATXN2L RRP1B NFYC STIM1 SAP30BP AHDC1 TLE4 BOP1 LRRC8D FBLN2 MGA ZNF219 KPNB1 UBASH3B CD99 POU2F1 TNRC6A IBA57 NCOR1 NCOA6 SP2 SEMA4D BCOR GPKOW HNRNPA2B1 PRPF19 EIF4G1 PRPF40A NEDD1 MAP4 ZNF134 RSBN1L CBX8 NUMA1 KIAA2013 RANBP2 CDK12 CNOT1 CBFB NDC1 ZSCAN12 CDKN2AIP BMP2K PTPRC TAF6 TPX2 NKAP ETAA1 MAFK PCF11 TOX4 PRPF3 QSER1 DDX17 EIF4G3 CRKL NFRKB LDB1 GFPT1 NOL4L HNRNPA1 MIDEAS SCML2 PPP1R12A RGPD3 TAF9 FOXK1 ATF7 MAN1B1 SUGP1 YTHDF1 TET3 HCLS1 GATAD2B PPM1G UBAP2 PRRC2C ELF2 SON ARID1B ACTBL2 ATF1 ADRM1 TMPO PCBP1 TSPYL5 RPLP2 FNBP4 NUP98 ZC3H14 ATF7IP MATR3 RPRD2 RUNX1 CANX FAM3A MRTFB NUFIP2 RPLP0 SLAIN1 MCM3AP USP10 MAZ MKI67 RBM25 ZNF362 NUP210 SETD1A ZBTB21 NIPBL ZNF865 SUPT6H KDM3B BPTF ANKHD1 POGZ UBQLN2 RBM27 TAF9B AHNAK FOXP1 PUM1 PDS5A NR3C1 YEATS2 ZHX3 ZFR DDX5 XXYLT1 FLNB FIP1L1 VCPIP1 RAD54L2 GORASP2 PRKCQ CBL EP400 CKAP5 OPA1 PHF21A TFRC MED15 SSR1 CHTF8 SPEN EMD UBAP2L KANSL3 HECTD1 SEC24B TAB1 VDAC2 EPC1 TNRC6C GATAD2A TOP2B ECT2 CUX1 KHSRP AKAP8 EEF1A1 TAF4 WAPL ZNF106 ZYX ESS2 EIF4B SLC29A1 HCFC2 ARID1A PPRC1 PRRC2B UBN2 PHC1 ZC3H11A RBM14 GIGYF2 RFX5 EMSY PIGO CEP44 KNL1 DLGAP1 POM121C KMT2C LIN54 TRAF3IP3 FOXK2 TXLNA YTHDF3 THOC1 LRIF1 AHCTF1 CHST14 WAC SNRNP200 SFSWAP ARID3A TROAP TBC1D15 MGAT1 AGAP2 SMG7 TPR GSK3B SNRPA VEZF1
Column: NIHMS1816589-supplement-9.xlsx-Nuc-Unnamed_1
Caption: the nucleus and the cytoplasm, respectively, with the treatment of Thaimet G (Figure S6A; **Tables S7**)

Genes (225): ZHX3 PDLIM1 PHACTR4 PCBP1 PFKFB4 TXLNA HCFC1 RAC2 SAP30BP C10orf53 CYP20A1 GSTP1 IRF2BP2 ATXN2L BPTF PTPRC CDK12 TOX DSP QSER1 MAN1B1 YTHDF3 GATAD2B ZSCAN12 NASP PI16 ISL1 SUPT6H BRF2 EIF4B ERAP2 DIAPH1 NPRL3 ELF1 UBAP2 LRRC8D PPM1G ZFR MEF2D MANSC1 FNBP1 CFH TAF4 USP7 PLOD3 FIP1L1 CDYL STMN1 SIT1 ANKRD17 NRBP1 SLC29A1 FOXK1 TAB1 ARFGAP1 PCNP EIF4G3 TOX4 NUP153 NFYC KDM3B LAMP2 NCOR1 PRRC2C RAD54L2 NUCB2 PBK LMO7 N4BP1 HGS PDE3B PLIN3 HSP90AB1 FBLN2 SEC23B STIP1 LRP1 ZBTB21 PDLIM2 NFRKB MEF2A ARHGEF7 UBN2 SALL2 PUM1 CLINT1 AGFG2 VCPIP1 CPD CDKN2AIP TMPO RPRD2 PFAS STK39 HECTD1 SLAIN1 AAK1 ARID1A NOP58 ADCY3 PRRC2B RBM12 CEP170B KHSRP CBL CCSER2 FAM3A EIF4G1 KNL1 ADRM1 MIA3 MAVS MFSD12 MIF HCLS1 TNRC6A TGOLN2 NUFIP2 ADAT2 SEMA4D PPP1R15A TUBGCP2 CLIP1 ZNF35 ITSN2 PABPC4 KIAA2013 UMOD HUWE1 YTHDF1 DSTN ATF7IP LIN54 CAND1 RBM14 CLNK NUP93 ATRX KIAA0319L KMT2D MRTFB TLE3 NCOA3 GFPT1 PPP1R12A NEDD1 ATF7 GMEB2 XXYLT1 GALNT2 ARNT GPR108 AGFG1 MAST2 SPEN RFX5 SCYL2 STT3B SON CAD NECTIN1 FLNB DPYSL2 ABCB6 SETD1A SEC24B PDLIM5 SNAPIN ZFAND2B SBNO1 YIPF3 TCF20 DYNC1LI1 RUNX1 SYNJ1 TNRC6C KCMF1 RPLP2 EMSY CHTF8 GATAD2A SPAG7 RANBP2 SRPRB EIF3M ANKHD1 RGPD3 UBAP2L LDB1 KPNB1 ATF1 NUP214 ZNF32 TLE4 UBQLN2 GABPA CD7 VDAC2 GIGYF2 EVI5 WNK1 LPP NUP210 PEX19 MCM6 CACUL1 MTRF1 ZYX TMEM231 HYOU1 ZSWIM8 NR3C1 RASL11A TRUB1 NUBP2 POGZ CHST14 GBF1 LAMA2 CD99 TFRC FNBP4 ABI3 RBM27 CANX
Column: NIHMS1816589-supplement-9.xlsx-Cyto-Unnamed_1
Caption: the nucleus and the cytoplasm, respectively, with the treatment of Thaimet G (Figure S6A; **Tables S7**)

Genes (103): FOXK2 SLC29A1 RFX5 TOX4 RAD54L2 CBL HCFC1 TDRKH GATAD2B ZFR RGPD3 GALNT2 EIF4G3 TOP2B ATF7IP CHTF8 ATF7 NUP210 RAC2 CUTC MAFK SMG7 KNL1 ARID1A ZHX3 CANX MED15 RANBP2 ADRM1 JMJD1C PI16 STIM1 KDM3B SPEN CD99 TAF9B SEC24B CHST14 PLEKHA5 SF1 TAB1 KIAA2013 SUPT6H NUP35 QSER1 ANKHD1 NCOR1 ZKSCAN1 UBQLN2 SCAF8 ELF1 GABPA LDB1 EPC1 TAF4 POGZ CDK8 NFRKB SUGP1 BPTF NUP153 RBM14 NUMA1 LIN54 TSPYL5 RPRD2 GATAD2A PRRC2B CDK12 ATF1 TET3 CDKN2AIP ZNF219 TAF6 TLE4 MKI67 EP400 GORASP2 VEZF1 CBX5 SFSWAP NUP93 AHDC1 PDS5A POM121C KMT2D ZNF134 GMEB2 ZNF106 CUX1 TAF9 PRRC2C ZNF507 SLC9A5 RBM25 YTHDF3 ZNF362 NFYC ANKRD17 PRKCQ ARID1B EMSY MGA
Column: NIHMS1816589-supplement-7.xlsx-Nuc_1-Unnamed_1
Caption: identified from the nucleus and 212 from the cytoplasm (Figure 5A; Tables S4 and **S5**)

Genes (106): EMD NFRKB CHTF8 RBM26 EIF4G1 ANKHD1 KANSL3 EP400 NUP214 GATAD2B HNRNPA1 KIAA2013 LIN54 ZFR ATF7IP SCAF8 NCOR1 CD99 AHDC1 LRRC8D PDS5A HNRNPUL1 CUX1 TLE4 RUNX1 TAF6 ATF1 BPTF QSER1 ELF1 TAF9 TAF9B POGZ SEC24B FIP1L1 CDK8 TAF4 NUP153 CHST14 TROAP SATB1 WAC UBN2 RRP1B AKAP17A RFX5 TOP2B OS9 TSPYL5 NCOA6 DRGX MGA SF1 SUPT6H GPKOW TFRC SUGP1 HCFC1 SPEN EMSY CDKN2AIP TARS2 TAB1 TASOR2 PHC1 NUP93 SNRNP200 TMPO MED15 PI16 CANX FOXK2 TOX4 SAP30BP HLA-A SMG7 CDK12 ADRM1 RBM27 RPRD2 MAFK JMJD1C XYLB ATF7 IRF2BP2 GABPA ZNF106 SRRM2 LDB1 ANKRD17 ZHX3 PRRC2C GMEB2 ZC3H14 GATAD2A YTHDF3 RGPD3 NUP210 MKI67 NCOA5 PLEKHA5 GORASP2 POU2F1 YIPF3 RBM14 ZNF134
Column: NIHMS1816589-supplement-7.xlsx-Nuc_2-Unnamed_1
Caption: identified from the nucleus and 212 from the cytoplasm (Figure 5A; Tables S4 and **S5**)

Genes (95): YTHDF3 IRF2BP2 CANX KDM3B POGZ ALMS1 CD99 SMG7 SEC24B SPEN ZSCAN12 DSP TAB1 HUWE1 KIAA2013 PI16 SBNO1 RALGDS PTPRC PABPC4 TMEM192 CAD MRTFB TIMM23 SMO HYOU1 KPNB1 PRRC2C ZHX3 ADRM1 ZFAND2B ARID3B SRPRB ATF7IP AAK1 LIN54 GLMN SEC23B PRRC2B ANKHD1 APMAP YIPF3 UBQLN2 TBC1D15 ZFR EIF4G3 TAF4 ATXN2L SYNJ1 TFRC BPTF MED23 RGPD3 NECTIN1 TGOLN2 NPRL3 DNAJC9 NUFIP2 HCFC1 NUP153 NUCB2 SEMA4D NFRKB OR10J4 QSER1 TOX4 NUP93 CHST14 GATAD2B NUP210 NRBP1 CBL RFX5 ANKRD17 CDKN2AIP TOX LDB1 SLC29A1 RAD54L2 AGFG2 NEDD1 TLE4 PFAS PLIN3 CPD RAC2 GMEB2 NCOR1 TLE3 EFR3B NCOA3 DPYSL2 LPP HNRNPUL1 NUP214
Column: NIHMS1816589-supplement-7.xlsx-Cyto_1-Unnamed_1
Caption: identified from the nucleus and 212 from the cytoplasm (Figure 5A; Tables S4 and **S5**)

Genes (84): YIPF3 SMG7 NDUFAF8 SEC24B LAMP2 ATXN2L SEC23B MED23 ARHGEF7 CD99 POGZ LIN54 NASP CFH KNL1 LY9 CANX CHTF8 TOX RFX5 NFKB2 PI16 LPP CHST14 SETD5 ANKRD17 HYOU1 NBEAL2 TRUB1 AGFG1 TXLNA KIAA2013 GALNT2 ATF7 NUP153 KPNB1 CACUL1 NR3C1 TLE4 SCYL2 NECTIN1 BPTF NFRKB LDB1 KDM3B TFRC ADRM1 NUDT6 SPAG7 HCFC1 PLEKHA5 GMEB2 PTPRC TNRC6A EPRS1 APMAP TAF4 RAD54L2 PRRC2B ATF7IP KCTD3 PABPC4 FIP1L1 SEMA4D CDKN2AIP FXYD5 CLIP1 SLC29A1 PODXL NCOR1 ZFR SRPRB CBL ZHX3 EMSY VCPIP1 RPLP2 NUCB2 UBQLN2 NRBP1 PLIN3 TAB1 QSER1 GATAD2A
Column: NIHMS1816589-supplement-7.xlsx-Cyto_2-Unnamed_1
Caption: identified from the nucleus and 212 from the cytoplasm (Figure 5A; Tables S4 and **S5**)

Paper: PMC9244862
